Paper: PMC7794247
Source: Rummagene, which extracts columns of genes from supplementary tables. Genes are given as human symbols even where the study used another organism, and not in the table's order.

Column: 41598_2020_79378_MOESM2_ESM.docx-0-Gene_names
Caption: TS and biopsies were taken from five defined regions on the TS area (Fig. **S1**)  Supplementary figures and tables
Genes (26): CCS, CLIC4, COXFA4L3, DNAJB6, EMC1, F8A1, HOPX, IL6, IPO4, LGMN, LY6G6C, MMP1, MX1, NEFL, NTPCR, PPM1F, RAB10, RAB38, RPS6KA1, SH3KBP1, SPRR2G, SRP14, STXBP5, THBS2, TOMM6, WFIKKN1

Column: 41598_2020_79378_MOESM2_ESM.docx-1-Gene_names
Caption: TS and biopsies were taken from five defined regions on the TS area (Fig. **S1**)  Supplementary figures and tables
Genes (37): ALDH18A1, APOB, ATOH1, C4BPA, CAB39, COXFA4L3, CTSK, CTSZ, CYRIB, DEFB4A, F2, GLRX, HMOX1, HOPX, IFITM3, IL6, LASP1, LY6G6C, MMP1, MMP2, MMP3, MX1, NCF2, NDUFS5, PPIF, RAB38, SH3KBP1, SLC7A5, SNCA, SPRR2B, SPRR2G, SRP14, TAGLN, TES, TMED4, VIT, VPS28

Column: 41598_2020_79378_MOESM2_ESM.docx-2-Gene_names
Caption: TS and biopsies were taken from five defined regions on the TS area (Fig. **S1**)  Supplementary figures and tables
Genes (16): APOM, ATOH1, CHD4, CNN1, CNPY3, IPO4, KLK11, MATN1, NAXD, OXLD1, PHETA1, RAB25, RPS6KA1, SLC7A5, VIT, WASHC4

Column: 41598_2020_79378_MOESM2_ESM.docx-3-Gene_names
Caption: TS and biopsies were taken from five defined regions on the TS area (Fig. **S1**)  Supplementary figures and tables
Genes (7): CRIP1, DCT, GAB1, HMGB2, NHEJ1, OAS3, POLR2B

Column: 41598_2020_79378_MOESM2_ESM.docx-5-Gene_names
Caption: TS and biopsies were taken from five defined regions on the TS area (Fig. **S1**)  Supplementary figures and tables
Genes (36): ADH5, AIF1, ALDOA, BDH2, CBR1, CLIC1, COTL1, CPT1C, CSRP1, DDAH1, DDX17, DUS3L, F11R, FERMT3, FKBP5, FLNA, GSTP1, LEPR, MMP1, MMP2, MMP9, OXSR1, PABPN1, PARVA, PEPD, PGK1, PLCG1, PPIA, PSME2, PTGES, STAT1, STX4, TPP1, TPT1, TYRP1, UBB
